Paper: PMC12178434
Gene lists read by software from the paper's tables and supplementary files (Rummagene). Names were converted to human gene symbols, whatever the organism studied; row order is not kept.

Column: iovs-66-6-55.nxml-Table_1-OCTAVE
Genes (8): VIT, ZMYND10, TP63, ETV5, RET, RPE, KDM5D, SRM
